Paper: PMC11514305
Gene lists read by software from the paper's tables and supplementary files (Rummagene). Names were converted to human gene symbols, whatever the organism studied; row order is not kept.

Column: 41598_2024_76210_MOESM1_ESM.pdf-0-ABL1
Genes (25): AKT1 AKT2 APC BAX BCAR1 BCL2 BCL2L1 BCL2L11 BID BRAF CASP8 CASP9 CCND1 CCND2 CCND3 CCNE1 CDC42 CDH1 CDK2 CDK4 CDKN1A CDKN1B CDKN2A CDKN2B COL1A1

Column: 41598_2024_76210_MOESM1_ESM.pdf-2-Gene
Genes (7): AKT1 APC ERBB2 KRAS MAPK1 SRC TCF3

Column: 41598_2024_76210_MOESM1_ESM.pdf-3-ITGAV
Genes (5): CASP9 CCNE1 JUN MDM2 SOS1

Column: 41598_2024_76210_MOESM1_ESM.pdf-4-KRAS
Genes (7): AKT1 CASP9 CCNE1 ITGAV JUN MAPK1 MDM2
